Gene lists read by software from the paper's tables and supplementary files (Rummagene). Names were converted to human gene symbols, whatever the organism studied; row order is not kept.

Genes (316): ATP6V0A4, MYO9B, CACNA1A, ACOXL, LAMA1, IER5L, RAB25, GRTP1, ECSCR, GPNMB, GPT2, EBF1, LRFN1, WWOX, ATP12A, LMNA, EPHA4, FGL2, PARVB, SLFN13, EPS8, PRKAR1B, TAFA4, NFIC, NLRX1, SNX21, TBC1D2, PLOD1, SMAGP, CATSPERG, DKKL1, TMEM179, GRHL3, SELPLG, SLC6A7, LRP2, FZD10, PACSIN1, TMC4, PUDP, NOD2, ID1, NKAIN4, USP43, SERPINH1, EPCAM, HMCN2, HPGD, TCL1A, PADI2, UBE2L6, TES, MYH14, PFKFB2, TSPAN15, LRRK1, SEMA4A, CA5A, SUGP2, ELMO3, CHD5, BCAR3, ZBTB32, MACROD1, FAM13C, DNMT3L, WWC1, CYBA, COLGALT1, H4C16, HOOK2, MYH7B, VILL, MARVELD3, IQSEC1, CDH3, TTLL3, FADS6, NAV1, NUPR1, CACNB3, CNOT1, HHEX, SIPA1L2, TSPAN9, SLC67A1, FRY, RHOU, SRARP, ARRDC2, FBXO31, NR4A1, ITPR3, MLYCD, SSBP4, ABCG1, DUSP5, NSD3, RNF213, BHLHE40, LRP1, TRIM63, TMEM184B, ABLIM2, IRS2, MDK, MACROH2A2, PDE4C, MRI1, CRB2, OSBPL5, DUSP3, ESPN, PHYHIP, FGG, AGPAT2, NEK3, SPRY2, NOTCH1, SPSB1, NCKAP1L, DYSF, CSRNP1, TSPO2, UBA52, CYP1A1, ABCA7, COL4A1, OAS2, UNC13D, ISYNA1, A4GALT, SLCO4A1, LAMB3, KNDC1, PLD2, NKX6-2, GSE1, HSD17B11, SLC44A3, RNF224, CSNK1E, RAB19, UBR4, CC2D1A, INPP5D, B4GALNT3, PLEC, GC, ZC3H6, SDC4, NR3C2, SPRY4, ILDR1, JAKMIP1, GPX2, JUNB, RGS3, DUSP1, F3, CHERP, APOBEC2, AGPAT3, ANXA2, PRSS8, SYNE2, AHNAK, TSPAN17, TK2, HSDL1, GLIS2, PPP1R14A, CYLD, PALM, NOS1, MAGI2, KCNN1, NUP210, ABR, WFDC2, FBXO44, PPP1R1A, GAL3ST3, ANXA5, KANK1, CASZ1, VAMP8, ANXA4, IRAK2, FAT1, ST8SIA1, SEMA3B, RASSF1, OPLAH, FGF10, LOC102723996, PRX, MTUS1, ADSS1, LPL, ABLIM1, ARVCF, LMNTD2, SLC29A3, FBXO2, AMOTL2, CASQ2, HAS3, GDF11, SLC2A4, SHC2, ADPRH, PELI3, CMTM4, UNC5B, SCNN1A, TJP3, IGFBP7, GIPC2, SPSB4, PDE1B, RNF19B, PMEL, TGM1, CPE, RARG, RAB11FIP5, DEF8, CHST15, SYDE2, RASGEF1A, SRRM4, RAB4A, SATB2, SLC12A4, ARHGEF10, CRYBG2, SH3TC1, NIBAN3, CRIP1, CLTB, ALDH1L1, CD180, GGT1, MAP2K6, PDPN, CDH1, TADA3, YJU2B, ZBP1, RAB3D, PTPN3, INF2, NAGK, BIN2, CRABP2, FGD2, NT5E, CDK10, SPARC, MAP1LC3B, TOM1, ATP2A3, PARP3, DDHD2, MOCOS, LAMB2, NECTIN1, SLC41A3, IL12RB1, NRARP, ITGB7, PODXL2, RASGRP4, SLC38A7, PLEKHG5, HERPUD1, SH3RF1, LAMC2, ADGRD1, AKR1B10, TNFRSF1B, SEMA6C, CAPG, SEMA6B, FBXL8, BRCA2, C1orf116, PALM3, ZFHX3, PTPN13, BDKRB2, EPS8L2, TMOD2, CHDH, COG2, HYDIN, ADH7, SUSD2, IL23A, NFATC2, ARHGEF16, ZBTB16, MAST3, ETV1, RBL2, SBNO2, LPAR1, IL34, SLC30A2, ARHGEF18, PRSS16, DQX1, ARHGAP8, ITPKB, HAUS8
Column: elife-57519-supp4.xlsx-Dnttip1_bound_up-HomoSapiens_Gene
Caption: gene regulatory regions such as enhancers (Figure 3C; Figure 3—figure supplement 1B and C; **Supplementary file 4**)  Genes that are up- or downregulated in Dnttip1 KO (KO1 and KO2) versus WT mESCs (FC ≤−1.5 or ≥1.5; p-value<0.01 except for Spry4) and bound by DNTTIP1 (MS Excel spreadsheet)

Genes (392): PGM1, NALCN, SYCE1, PCLAF, H2BC26, S1PR1, LIPA, ERRFI1, SMS, CALB2, GRIP1, SULT6B1, PABPC4L, LDHA, ADGRA3, GJB4, ANKRD35, PPM1H, GDPD3, TNFRSF8, SLC12A8, ENAH, LHPP, STC2, KIF1A, KCNT2, TTC32, MID1IP1, TMEM132C, MTHFD2L, CHST11, ITM2A, FNDC4, PAM, C6orf118, INHBB, CRIM1, ZNF560, AMHR2, SERINC5, CFAP300, ANO1, LTBP1, HIKESHI, HHAT, PID1, NLRP4, PKD1L2, ERAP1, CPNE8, UHRF2, NTN1, PLA2G4A, HECW2, COL11A1, OTUB2, HSPA4L, PCYT1B, OTUD6A, NCAM1, MAN1A1, EFHC2, BMAL2, SRI, GSX2, HS6ST2, SELENOI, PENK, ARMH4, SLC25A12, CHST10, AK3, DNAJC3, ROR1, PCSK9, MAGEE1, RIMS1, CALHM5, PDE5A, GOLIM4, DLG4, TMEM17, NNAT, SLCO5A1, NRP2, LEMD2, C21orf91, TRIM36, ABAT, C9orf152, DSEL, PIRT, MLF1, ITGA8, CDK14, PTGS2, SFRP2, LOXL4, PRDM5, PRPS2, LTK, LPAR6, CEND1, SPATS2L, MPDZ, PGRMC1, ATP2B4, SYT4, TMEM47, RGS6, NR3C1, EML1, CELF4, ETS2, FOXN4, MORC4, TASOR2, ANKRD37, PTGER4, RTL8B, GPCPD1, TAGLN3, MAP3K15, CMPK2, ZNF768, GJA1, CEP126, TOP2B, APBA2, NBEA, TMEM117, JPH1, ACSL6, SLIT3, TNFRSF19, SGCB, NSG2, PAK3, MORN4, HMGCLL1, EEF1AKMT1, CISD3, CITED2, NT5C, TUBB6, BTG3, ELAVL3, P4HA1, NEU3, KLHL13, SLC33A1, PLS3, ZNF541, GAD1, RPS6KA2, CDH2, LONRF3, AKT3, RCOR2, GPR83, STEAP2, IKZF1, HERC6, ERO1B, ANO3, CCDC136, TEK, PLXDC2, ACACB, SIAH2, ZC3H12B, RIPK2, HACD1, PERP, CRYL1, IFNGR1, KHDRBS3, PPT2, MACIR, TRPA1, RFX3, GPC1, CNKSR2, DZIP1L, FBLN7, ITPKA, GPX3, CCDC85A, HOMEZ, SERPINI1, RAB13, SH3BGRL, SMPDL3A, HORMAD2, FABP5, PRRG1, KRTDAP, MKX, SLC30A4, NUCB2, GRM4, TSPAN6, PEG10, CACNG7, SEMA3E, JCAD, ABCC2, UGT8, SFMBT2, CARD6, STXBP5, TAF9B, FGFR2, CABP7, TMPRSS5, FAT2, TMX4, DACH2, USP9Y, IRAK1BP1, PTCHD3, ZIC2, MYO6, TSPAN7, KCNQ5, GPRC5B, FERMT1, ADAMTS1, TEX13B, HR, ELAVL4, CCND2, EPB41L3, IL17D, SLC36A4, SLC25A31, CFP, SLC40A1, NRCAM, TGFBR3, NXT2, RSPH4A, PIM2, HDAC8, PRODH, SHE, LRRC15, TUB, PDE3B, DRC9, VSTM2A, ZNF280C, OAT, FGF19, CDKL4, STIM1, INSYN1, IGSF1, STARD4, PTPMT1, RSAD2, PNMA5, MATN2, CYRIA, SLC16A3, CRISPLD1, PTBP2, IL1RAP, TRPC6, ADCY1, CRABP1, REEP1, CCND1, H1-6, SSTR2, TP53INP2, DNER, CYP39A1, NXF3, NAB1, GULP1, LRIG1, ALCAM, LRIG3, NAP1L3, SLC4A5, AHR, CADPS2, B3GNT3, SEC14L1, CA12, PIP5KL1, NOTUM, SGCE, COLEC12, SCHIP1, CHRNA9, VGLL3, VOPP1, NDN, FLT4, NALF2, NETO2, ATP8B2, HSD17B7, ADAMTS13, PLAAT3, EPHA7, LEF1, ABTB3, ST3GAL3, CLIP3, SERPINA3, BASP1, NUDT11, CCDC73, MMP16, H2BC5, USP26, RAB39B, ITGA10, RSPH1, RPS6KL1, MSC, UGDH, CCDC169-SOHLH2, SLFN12L, MFSD6, IFT57, LCA5, GAD2, TCEAL1, ARMCX2, GNAI1, NAPSA, EEIG2, BTLA, ITGB3BP, FGF17, HEPH, BAG2, CPVL, SLC25A27, SMTNL1, SOCS3, GRIA4, DNTTIP1, ZXDB, WNT7B, FKBP7, IGFBP3, NFASC, SLC39A8, CHRNA7, TCF15, EN1, PREX2, BIN1, NOCT, ACBD7, GLI2, TBC1D16, PLCH1, UPRT, NFATC4, ZCCHC18, TRIM21, EPOP, CCDC39, FBN2, HLA-A, NKX1-2, PRRG3, RHOBTB3, BMERB1, ARHGAP31, GABRB2, ADGRV1, ELOVL4, TCAF1, CYP7B1, STMN2, ACADVL, TBXT, SPATS1, SNTA1, HHIP, SLC30A3, DBN1, SLC30A1, PDE1C, TRO
Column: elife-57519-supp4.xlsx-Dnttip1_bound_down-HomoSapiens_Gene

Genes (24): CACNA1A, CHD5, SATB2, CDH1, KNDC1, LAMB2, SEMA6C, NEK3, SDC4, ETV1, ID1, SEMA3B, SPRY4, PACSIN1, FRY, EPHA4, SEMA4A, FZD10, CSNK1E, NECTIN1, NKX6-2, UNC5B, LRFN1, NOTCH1
Column: elife-57519-supp4.xlsx-Dnttip1_bound_up_neural-HomoSapiens_Gene

Genes (39): EPB41L3, ALCAM, EPOP, GABRB2, GSX2, RAB13, EN1, NTN1, FGFR2, NCAM1, NRCAM, S1PR1, NFASC, PAK3, PLS3, FOXN4, TRPC6, GJA1, MATN2, NDN, ADCY1, UGT8, WNT7B, GRIP1, TOP2B, NRP2, SLIT3, SIAH2, NNAT, GLI2, ENAH, ZNF280C, LEF1, PREX2, EPHA7, PCSK9, DLG4, CEND1, GPC1
Column: elife-57519-supp4.xlsx-Dnttip1_bound_down_neural-HomoSapiens_Gene

Paper: PMC7192582
